Paper: PMC11576438 (part 2 of 2)
Gene lists read by software from the paper's tables and supplementary files (Rummagene). Names were converted to human gene symbols, whatever the organism studied; row order is not kept.

Column: Table7.xlsx-EV_markers-Unnamed_2
Genes (69): ACTB ACTN1 ADAM10 ALDOA ANXA1 ANXA11 ANXA2 ANXA5 ANXA6 ANXA7 ARRDC1 ATP1A1 BSG CD47 CD5L CD63 CD81 CD82 CD9 CFL1 CLTC EEF1A1 ENO1 EZR FASN FLOT1 FLOT2 GAPDH GDI1 GNAI2 GNAI3 GNB1 GNB2 HLA-A HLA-B HLA-C HLA-DRA HLA-DRB1 HSP90AA1 HSP90B1 HSPA8 IMMT ITGA2 ITGB1 LGALS3BP MFGE8 MSN PARK7 PDCD6IP PGK1 PRDX1 RAB10 RAN RAP1B RHOA RPS27A RPS8 RRAS SDCBP SLC1A5 SLC3A2 TFRC TSG101 TUBA1A YWHAB YWHAE YWHAG YWHAQ YWHAZ

Column: Table7.xlsx-EV_markers-Unnamed_3
Genes (5): ACTG1 PRDX2 RHOB TUBA1B UBA52

Column: Table7.xlsx-G1_vs_G3-Unnamed_2
Genes (1741): A1BG AAK1 AARS1 ABCB6 ABCC1 ABCC4 ABHD16A ABI1 ABLIM1 ABLIM3 ACAD9 ACADM ACADSB ACADVL ACIN1 ACLY ACO2 ACOT7 ACOT9 ACOX1 ACP1 ACSL3 ACSL5 ACSS1 ACTA1 ACTB ACTBL2 ACTG2 ACTN1 ACTR2 ACTR3 ADAM10 ADAMTS15 ADARB1 ADD1 ADD2 ADH5 ADIPOQ ADSS2 AFG3L2 AFM AGFG1 AGPAT1 AGPAT3 AGT AHCY AHNAK AHSG AIFM1 AIMP1 AK2 AKAP19 AKR1B1 AKR7A2 ALCAM ALDH16A1 ALDOA ALG5 ALKAL1 ALKBH5 ALOX12 ALYREF AMBP AMOT AMOTL1 AMPD2 ANGPTL1 ANK1 ANK2 ANKRD17 ANKRD30B ANLN ANO10 ANO6 ANP32A ANP32E ANPEP ANXA1 ANXA11 ANXA2 ANXA3 ANXA4 ANXA5 ANXA6 ANXA7 AP1B1 AP3B1 APCS APEX1 API5 APMAP APOA4 APOC1 APOC2 APOC3 APOD APOE APOF APOH APOL1 APP APRT AQP1 ARCN1 ARF4 ARF5 ARF6 ARHGAP17 ARHGAP45 ARHGDIA ARHGDIB ARHGEF17 ARL6IP5 ARL8B ARPC1B ARPC2 ARPC3 ARPC4 ARPC5 ARPP19 ARRDC1 ARSD ATAD3B ATF1 ATIC ATL1 ATL3 ATP11B ATP13A1 ATP1A1 ATP1B3 ATP2A1 ATP2A2 ATP2A3 ATP2B4 ATP5F1A ATP5F1B ATP5F1C ATP5F1D ATP5F1E ATP5ME ATP5MK ATP5PB ATP5PD ATP5PF ATP6V0A1 ATP6V0A2 ATP6V0D1 ATP6V1A ATP6V1F ATP8A1 ATXN2 ATXN2L AZGP1 B2M B3GAT3 BAD BAG3 BAIAP2 BAIAP3 BANF1 BASP1 BAZ1B BCAM BCAP29 BCAP31 BCKDK BCL2L1 BCL9 BCLAF1 BET1 BIN2 BKGD BLMH BMP8A BOP1 BPNT2 BRD4 BSG BST1 BTN3A1 BUB3 C11orf96 C18orf63 C2CD2L C4BPA C5AR1 CA1 CA2 CA4 CALCA CALD1 CALHM5 CALM1 CALML5 CALR CAND1 CANX CAP1 CAPN1 CAPNS1 CAPRIN1 CAPZA1 CAPZA2 CAPZB CASP14 CASP6 CASS4 CAT CAVIN2 CBFA2T3 CBR1 CBR3 CCDC12 CCDC124 CCDC174 CCDC50 CCDC6 CCDC9 CCDC90B CCL5 CCR4 CCT2 CCT3 CCT4 CCT5 CCT6A CCT6B CCT7 CCT8 CD109 CD14 CD151 CD1D CD226 CD244 CD276 CD34 CD36 CD40LG CD44 CD46 CD47 CD53 CD59 CD5L CD63 CD81 CD82 CD84 CD9 CD99 CD99L2 CDC37 CDC42 CDC73 CDCA3 CDH1 CDIPT CDK1 CDK11A CDK2AP1 CDS2 CDSN CEACAM7 CELSR2 CENPF CEP170 CEP41 CFL1 CFP CGGBP1 CHAMP1 CHCHD3 CHMP1A CHMP2A CHMP4A CHMP4B CHST14 CHTOP CIB1 CILP2 CIRBP CKAP2 CKB CLIC1 CLIC4 CLMN CLTA CLTB CLTC CLTCL1 CLU CMIP CMTM5 CNDP2 CNN2 CNOT12 CNP CNST COA3 COIL COL18A1 COMT COPA COPB1 COPB2 COPE COPS4 CORO1A CORO1C COTL1 COX4I1 COX5A COX5B COX6C COX7A2 COX7A2L COX7B COX8A COXFA4 CPD CPN1 CPN2 CPNE1 CPNE3 CPNE8 CPSF6 CPSF7 CPT1A CPVL CRIP2 CRISPLD1 CRP CRTC1 CRTC2 CRTC3 CS CSE1L CSK CSNK2A1 CSPG5 CSRP2 CST1 CST3 CST6 CSTA CSTF2 CTDSP1 CTNND1 CTSA CTSD CTSV CTSW CXADR CXCL12 CYB5B CYB5R1 CYB5R3 CYBA CYC1 CYCS CYFIP1 CYP20A1 CYP2C19 CYSTM1 CYTH1 DAAM1 DARS1 DAZAP1 DBH DBN1 DBNL DBR1 DCAF7 DCD DCLRE1A DCN DCTN1 DDOST DDRGK1 DDX1 DDX17 DDX19A DDX23 DDX3X DDX42 DDX5 DECR1 DEF6 DHCR7 DHRS7 DHX38 DHX9 DIABLO DIAPH1 DIDO1 DIP2B DIPK2A DLAT DLD DLST DMBT1 DMTN DNAJA1 DNAJA2 DNAJB1 DNAJB11 DNAJB6 DNAJC7 DNAJC8 DNM1L DOK3 DPM1 DPP7 DPYSL2 DPYSL4 DRG1 DSC1 DSC3 DSG1 DSG2 DSP DSTN DTYMK DUSP3 DYNC1H1 DYNC1LI1 DYNLL1 ECE1 ECH1 ECHS1 ECM1 EDIL3 EEF1A1 EEF1A2 EEF1B2 EEF1D EEF1G EEF2 EFHD2 EFNB1 EFR3A EGF EHD1 EHD3 EIF1 EIF2S1 EIF2S2 EIF2S3 EIF3A EIF3B EIF3C EIF3E EIF3G EIF3I EIF3J EIF4A1 EIF4A3 EIF4B EIF4G1 EIF4G3 EIF4H EIF5 EIF5A ELAVL1 ELMOD2 ELOB ELOC ELOVL7 EMC1 EMC7 EMC8 EMD EMILIN1 EMILIN2 EML2 EMP3 ENAH ENDOD1 ENG ENO1 ENO2 ENO3 ENPP4 ENY2 EPB41 EPB41L3 EPB42 EPDR1 EPRS1 EPS15 ERAP1 ERC1 ERC2 ERG28 ERGIC1 ERLEC1 ERLIN1 ERLIN2 ERMP1 ERP29 ERP44 ESAM ESD ESYT1 ESYT2 ETF1 ETFA ETFB EVI2B EWSR1 EXOSC10 EXOSC6 EXTL2 EZR F10 F11 F11R F13A1 F5 FABP4 FABP5 FAM162A FAM234A FAM3C FANCG FASN FAU FBL FBLN1 FBN1 FBN2 FCGBP FCGR2A FCN1 FCN2 FCN3 FERMT3 FGA FGB FGG FGL1 FGL2 FGR FH FHL1 FHOD1 FIP1L1 FIS1 FKBP2 FKBP3 FKBP4 FLG2 FLNA FLOT1 FLOT2 FLVCR1 FMR1 FN1 FNDC1 FOXC1 FPR1 FRK FUBP1 FUBP3 FUS FUT8 G3BP1 G3BP2 G6PD GAL GALNT1 GANAB GAPDH GAR1 GARS1 GATAD2A GATD3 GBP4 GC GDF15 GDI1 GDI2 GEN1 GGCT GGH GGT1 GIGYF2 GLB1 GLIPR2 GLRX5 GLUD1 GM2A GMFG GNA13 GNAI2 GNAI3 GNAQ GNAS GNAZ GNB1 GNB2 GNB4 GNG11 GNG12 GNG2 GNG5 GNG7 GNG8 GNPTAB GOLGA7 GOT2 GP1BA GP1BB GP2 GP5 GP6 GP9 GPATCH4 GPC4 GPD2 GPI GPKOW GPLD1 GPM6A GPRC5C GPX1 GPX4 GRB2 GRHPR GRN GSN GSPT1 GSR GSTK1 GSTM3 GSTO1 GSTP1 GTF2F1 H1-0 H1-2 H2AC11 HACD3 HACD4 HADH HADHA HADHB HAGH HAL HAPLN3 HBA1 HBB HBD HBG1 HCFC1 HDAC1 HEBP2 HEG1 HGFAC HINT1 HINT2 HINT3 HK1 HLA-A HLA-B HLA-C HLA-DPA1 HLA-DRA HLA-DRB1 HLA-E HLA-G HM13 HMGB1 HMGB2 HMGB3 HMGCL HMGN2 HNRNPA0 HNRNPA1 HNRNPA2B1 HNRNPA3 HNRNPAB HNRNPC HNRNPD HNRNPDL HNRNPH1 HNRNPH3 HNRNPK HNRNPL HNRNPM HNRNPR HNRNPU HNRNPUL1 HOXB9 HPCA HPR HPRT1 HPSE HPX HRG HRNR HSD17B10 HSD17B11 HSD17B12 HSD17B4 HSDL1 HSP90AA1 HSP90AB1 HSP90B1 HSPA1A HSPA4 HSPA5 HSPA6 HSPA8 HSPA9 HSPB1 HSPD1 HSPE1 HSPH1 HTRA1 HYOU1 ICAM2 IDE IDH2 IDH3A IFITM3 IGF2BP1 IGF2BP2 IGF2BP3 IGFBP2 IGFBP3 IGFBP5 IK IKBIP IL17RA ILF2 ILF3 ILK IMMT IMPDH1 INPP5A INPP5D INTS10 IPO5 IQGAP2 IRF2BP2 IRS4 IST1 ITGA2 ITGA2B ITGA5 ITGA6 ITGAL ITGAM ITGAV ITGB1 ITGB2 ITGB3 ITGB6 ITIH1 ITIH2 ITIH3 ITIH4 ITLN1 ITPA ITPR1 ITPR2 IVD IVL JAGN1 JAM3 JPT2 JUN JUP KCTD12 KDM6A KHDRBS1 KHSRP KIAA0319L KIAA0513 KIAA1191 KIAA1586 KIF2A KIF5B KLC1 KLK5 KLKB1 KNG1 KNOP1 KPNB1 KRIT1 KRTDAP LACTB LAMC1 LAMP2 LAMTOR1 LAMTOR3 LAMTOR5 LANCL1 LARP1 LARP4 LARP4B LASP1 LAT LBP LCLAT1 LCN1 LDHA LDHB LEMD2 LENG1 LGALS3BP LGALS7 LHFPL2 LIMA1 LIMD2 LIMS1 LIN28B LMAN1 LMAN2 LMCD1 LNPEP LNPK LOX LOXL1 LOXL2 LPA LPCAT1 LPCAT3 LRBA LRG1 LRIG1 LRPPRC LRRC47 LRRC59 LRRC8A LRRC8D LSM12 LSM14A LSM14B LSM2 LSM4 LSM6 LSR LSS LST1 LTB4R LTBP1 LTBP2 LTBP4 LTF LUC7L LUC7L2 LY6G6F LYAR LYN LYZ M6PR MAML1 MAN1A1 MAN2B1 MANF MAOA MAOB MAP4 MAP7 MAP7D3 MAPK1 MAPKAPK2 MAPRE1 MAPRE2 MARCKS MARCKSL1 MASP1 MASP2 MAT2B MATR3 MBD3 MBL2 MBNL1 MCEMP1 MCTS1 MCU MDH2 MDN1 ME2 MEAF6 METRNL METTL14 METTL3 MFAP1 MFGE8 MFSD1 MGAM MGP MIF MINDY1 MITD1 MKI67 MKRN2 MLEC MMP9 MMRN1 MOB2 MORF4L2 MPDU1 MPO MPP1 MPST MPZL1 MRPL49 MRPL55 MSN MT-CO2 MT-ND4 MTHFD1 MTPN MVB12A MVB12B MVD MVP MYCBP MYH9 MYL1 MYL12A MYL6 MYL9 NAA50 NACA NACA2 NANS NAP1L1 NAP1L4 NAPA NAPG NBN NCAM1 NCBP3 NCKAP1 NCLN NCOA5 NCSTN NDRG1 NDUFA10 NDUFB1 NDUFB10 NDUFB11 NDUFB3 NDUFB4 NDUFB9 NDUFC2 NDUFS1 NDUFS3 NDUFS5 NDUFS6 NDUFS7 NDUFV1 NDUFV2 NEFM NEK1 NELFA NELFE NFU1 NFYA NHERF1 NHERF2 NHP2 NID1 NID2 NIPSNAP3A NKAP NKRF NLRX1 NNT NOC3L NOLC1 NOMO1 NONO NOP14 NOP16 NOSIP NPEPPS NPM1 NPTN NRAS NSRP1 NUCLEOLIN NUFIP2 NUMB NUMBL NUP153 NUP214 NUP98 OAS2 OCIAD1 OGDH OIT3 OLA1 OPA1 OR52D1 ORM2 ORMDL1 OSBPL9 OSTC OSTF1 OSTN OTUD4 P2RX1 P4HB PA2G4 PABPC1 PABPC1L PABPC4 PABPN1 PACC1 PACSIN2 PAFAH1B1 PAICS PAIP1 PAK4 PALLD PAM PANX1 PARK7 PARP1 PARVB PCMT1 PCNP PCSK1N PCSK5 PDAP1 PDCD6 PDCD6IP PDE5A PDHA1 PDHB PDIA3 PDIA4 PDIA5 PDIA6 PDLIM1 PDLIM5 PDLIM7 PDZK1IP1 PEBP1 PECAM1 PEF1 PFDN4 PFKL PFKP PFN1 PGAM1 PGAM5 PGK1 PGRMC1 PGRMC2 PHACTR4 PHB1 PHB2 PHF5A PHGDH PIGR PIN1 PIP PIP4K2A PIP4K2B PITPNB PKHD1L1 PKM PLAT PLCG2 PLEK PLEKHB2 PLEKHF2 PLEKHG1 PLRG1 PLSCR1 PLXDC2 PLXNB2 PM20D1 PMM2 PNN PNP PNPLA8 POLDIP3 PON1 PON2 PON3 POP1 POTEJ PPA1 PPAT PPBP PPHLN1 PPIA PPIB PPID PPIF PPIH PPIL1 PPM1F PPP1CA PPP1R13L PPP1R9B PPP2CA PPP3R1 PQBP1 PRCC PRDX1 PRDX2 PRDX3 PRDX4 PRDX5 PRDX6 PREB PRG4 PRKAR1A PRKCA PRKCB PRKCSH PRKRIP1 PRMT1 PRMT3 PRNP PROS1 PROSER2 PRPF3 PRPF31 PRPF40A PRPF6 PRPSAP2 PRRC2A PRRC2B PRRC2C PRSS3 PSMA1 PSMA3 PSMA4 PSMA5 PSMA6 PSMA7 PSMB1 PSMB2 PSMB3 PSMB7 PSMB8 PSMB9 PSMC2 PSMC3 PSMD2 PSMD3 PSMD8 PSMD9 PSME1 PSPC1 PSTPIP2 PTBP1 PTGES3 PTGFRN PTGS1 PTPRC PTPRJ PTRH2 PVR PXDN PYGB PYM1 PZP QKI R3HDM1 RAB10 RAB11B RAB13 RAB14 RAB17 RAB18 RAB1A RAB1B RAB27A RAB27B RAB28 RAB2A RAB32 RAB35 RAB37 RAB3D RAB5B RAB5C RAB6B RAB7A RAB8A RAB8B RAB9A RAC2 RACK1 RAE1 RAI1 RALA RAMAC RAN RANBP1 RAP1B RAP1GAP2 RAP2A RAP2B RAP2C RASA3 RASGRP2 RAVER1 RBBP4 RBM10 RBM14 RBM22 RBM26 RBM27 RBM3 RBM33 RBM4 RBMS1 RBMX RBMXL1 RBP3 RCC1 RCC2 RDH11 REEP5 RELN RETREG3 RGS10 RGS19 RHAG RHEB RHOA RHOF RIMS1 RNASET2 RNF114 RNF214 RNH1 RNPS1 ROCK2 RP2 RPL11 RPL12 RPL13 RPL13A RPL15 RPL17 RPL18 RPL19 RPL23 RPL23A RPL27 RPL28 RPL29 RPL3 RPL31 RPL34 RPL38 RPL4 RPL5 RPL6 RPL7 RPL7A RPL8 RPL9 RPLP0 RPLP1 RPLP2 RPN1 RPN2 RPRD2 RPS11 RPS13 RPS14 RPS16 RPS17 RPS18 RPS19 RPS2 RPS20 RPS21 RPS25 RPS26 RPS27 RPS27A RPS3 RPS3A RPS4X RPS5 RPS7 RPS8 RPSA RRAD RRAS RRAS2 RRP1B RRP36 RRP9 RSL1D1 RSL24D1 RSRC2 RSU1 RTCB RTN1 RTN2 RTN3 RTN4 RTRAF RUVBL1 RUVBL2 S100A11 S100A12 S100A6 S100A7 S100A8 S100A9 SAA1 SAA2 SAA4 SACM1L SAFB SAFB2 SAMM50 SAR1A SARNP SART1 SART3 SBSN SCAF11 SCAF4 SCAF8 SCAMP2 SCAMP3 SCARB1 SCARB2 SCCPDH SCPEP1 SCYL2 SDC2 SDC4 SDCBP SDHA SDHB SEC11A SEC16A SEC22B SEC61A1 SEC61G SELENOH SELENOP SELL SELP SEPTIN11 SEPTIN2 SEPTIN6 SEPTIN7 SEPTIN9 SERBP1 SERINC1 SERINC5 SERPINA3 SERPINB1 SERPINB3 SERPINB4 SERPINB9 SERPINC1 SERPIND1 SERPINF2 SERPING1 SERPINH1 SF1 SF3A1 SF3A2 SF3B1 SF3B2 SF3B3 SF3B4 SFN SFPQ SFXN1 SFXN3 SH3BGRL3 SH3PXD2B SHISA2 SHROOM3 SIAE SIDT1 SIGLEC1 SIRPB1 SKAP2 SKIC3 SKP1 SLC16A1 SLC16A3 SLC17A5 SLC18A2 SLC1A4 SLC1A5 SLC25A12 SLC25A13 SLC25A20 SLC25A24 SLC25A3 SLC25A5 SLC25A6 SLC27A3 SLC27A4 SLC29A1 SLC2A1 SLC2A14 SLC35A4 SLC37A1 SLC39A10 SLC3A2 SLC44A1 SLC44A2 SLC4A1 SLC6A4 SLC6A6 SLC7A1 SLC7A5 SLC9A1 SLC9A9 SLITRK5 SLMAP SLTM SMC4 SMNDC1 SMOC1 SMPDL3B SNAP23 SNAP29 SND1 SNN SNRNP70 SNRPA SNRPA1 SNRPB SNRPB2 SNRPC SNRPD3 SNRPE SNRPF SNRPG SNU13 SNW1 SNX1 SOD1 SOD2 SORT1 SPARC SPCS2 SPIN1 SPN SPNS1 SPOCK3 SPON1 SPP2 SPRR3 SPTA1 SPTAN1 SPTB SPTBN1 SPTLC1 SPTLC2 SQOR SRC SRI SRM SRP14 SRP19 SRP54 SRPRA SRPRB SRRM2 SRRT SRSF1 SRSF10 SRSF3 SRSF5 SRSF6 SRSF7 SRSF9 SSB SSBP1 SSC5D SSR3 SSR4 ST13 ST3GAL6 ST8SIA4 STARD3NL STAT1 STAT3 STAT5A STEAP3 STIM1 STING1 STIP1 STK24 STK25 STMN1 STOM STOML2 STOML3 STRAP STT3A STUB1 STX11 STX12 STX3 STX4 STX7 STX8 STXBP2 STXBP3 SUB1 SUCLA2 SUGP1 SUPT16H SUSD1 SVIP SYNCRIP SYNGR2 SYNJ2BP SYPL1 SYTL4 SZRD1 TAF15 TAGLN2 TALDO1 TAOK1 TAOK3 TAP1 TAP2 TARDBP TBCB TBCE TBXAS1 TCEA1 TCF20 TCP1 TES TESC TFG TFIP11 TFRC TGFB1 TGFB1I1 TGM3 TGOLN2 THBS1 THRAP3 TIAL1 TIGAR TIMP3 TKT TLN1 TM9SF2 TM9SF3 TMA7 TMBIM1 TMED10 TMED2 TMED3 TMED4 TMED5 TMED7 TMED9 TMEM109 TMEM123 TMEM167A TMEM245 TMEM40 TMEM43 TMEM63A TMOD1 TMOD2 TMOD3 TMPO TMPPE TMT1A TMX1 TMX3 TNC TNFRSF18 TNIK TOLLIP TOM1L1 TOMM34 TOMM40 TOPBP1 TOR1AIP1 TOR4A TPCN1 TPI1 TPM1 TPM2 TPM3 TPM4 TPPP TPST2 TPX2 TRA2B TRAPPC3 TREML2 TRIM58 TRIP6 TRIR TRMT112 TRPC6 TSG101 TSLIG2 TSLIG3A TSPAN15 TSPAN3 TSPAN32 TSPAN4 TSPAN6 TSPAN9 TST TTC9C TTN TTYH3 TUBA1A TUBA4A TUBA4B TUBA8 TUBB TUBB1 TUBB2B TUBB3 TUBB4A TUFM TUSC1 TXN TXNDC5 TYMP TYROBP U2AF1 U2AF2 U2SURP UBA1 UBA7 UBAP2 UBAP2L UBE2J1 UBE2M UBE2O UBE2V1 UBIAD1 UBXN1 UCHL1 UCP2 UFD1 UGGT1 UGP2 UNC13D UPF1 UQCRB UQCRC1 UQCRC2 UQCRFS1 USP10 USP17L1 USP5 USP9X UTP14A VAMP2 VAMP5 VAMP7 VAMP8 VAPA VASP VCAN VCL VCP VDAC1 VDAC2 VDAC3 VIM VMA21 VNN1 VNN2 VPS13A VPS13C VPS25 VPS37B VPS54 VSIR VTA1 VTN VWF WASHC4 WASL WBP11 WBP2 WDR1 WDR33 WIPF2 WIZ WNK1 WRAP73 XK XPNPEP1 XPO1 XRCC5 XRCC6 XRN2 XTBD1 YARS1 YBX1 YBX3 YLPM1 YRDC YTHDC2 YTHDF3 YWHAB YWHAE YWHAG YWHAH YWHAQ YWHAZ ZC3H14 ZC3H15 ZC3H18 ZC3H4 ZC3HAV1 ZFAND5 ZMAT2 ZMPSTE24 ZNF207 ZNF326 ZNF391 ZNF462 ZNF593 ZNF703 ZNF768 ZRANB2

Column: Table7.xlsx-G1_vs_G3-Unnamed_3
Genes (131): ACTBL2 ACTG1 ACTG2 AKR7L AMOTL2 AP2B1 ATP2A2 ATP2A3 BMP8B BTN3A2 CALCB CALM2 CAPZA2 CBR3 CDK11B CDK12 CREB1 CSNK2A3 CST4 CYP2C9 CYTH2 DDX19B DDX3Y DDX5 DYNLL2 EHD3 EIF1B EIF2S3B EIF3CL EIF5A2 ERLIN2 FCGR2C GDI2 GNAI3 GNB2 GPC6 H1-3 H2AC14 HBD HBG2 HDAC2 HLA-B HLA-C HNRNPA3 HNRNPDL HPCAL1 HSP90AB1 HSPA1B HSPA8 IMPDH2 INPPL1 ITLN2 ITPR2 KHSRP LIMS2 LOC102724023 LOC102724197 LOC102724594 LUC7L2 LYN MAPKAPK3 MBNL2 MSN MYL12B MYL3 NAP1L4 NOMO2 ORMDL3 PABPC1L PABPC4 PCSK6 PFKP PGAM4 PGRMC2 PIP4K2B PPP2CB PRDX2 PRDX4 PRKCG RAB43 RAB8A RALB RAP1B RAP2B RBM4B RBMS3 RBMXL1 RHOB RPS4Y1 RRAS2 RUNX1T1 SAA2 SAFB2 SEC61A2 SEPTIN6 SERPINB9 SFPQ SLC25A6 SLC2A3 SLC9A2 SNRPN SNX2 SPTBN1 SRC SRSF12 SRSF7 STAT5B STK26 SYNCRIP TAF15 THRAP3 TPM2 TPM3 TPM4 TUBA1B TUBA8 TUBB1 TUBB2B TUBB3 TUBB4B UBA52 UBE2V2 UCP3 USP17L10 UTP14C UTY VAMP3 YBX3 YWHAB YWHAE YWHAG

Column: Table7.xlsx-G1_vs_G3-Unnamed_4
Genes (32): ACTG2 ATP2A3 BTN3A3 CALM3 CDK13 CYTH3 DDX4 EIF5AL1 GNB4 H1-4 H2AC4 HLA-C HLA-E HSPA6 MBNL3 NOMO3 PABPC4 POTEJ PRKX RAB8B RAP2C RHOC TPM3 TPM4 TUBA1C TUBB2B TUBB3 UBB USP17L11 YWHAE YWHAG YWHAH

Column: Table7.xlsx-G1_vs_G3-Unnamed_5
Genes (10): CDK14 H2AC7 HLA-G TPM4 TUBB3 UBC USP17L12 YWHAG YWHAH YWHAQ

Column: Table7.xlsx-G1_vs_G3-Unnamed_6
Genes (6): CDK15 H2AJ TSSK3 USP17L13 YWHAH YWHAQ

Column: Table7.xlsx-G1_vs_G3-Unnamed_7
Genes (5): CDK16 H2AC6 USP17L15 YWHAQ YWHAZ

Column: Table8.xlsx-3_EV_markers-Unnamed_4
Genes (46): ACTB ACTN1 ACTN4 ALDOA ANXA1 ANXA2 ANXA6 ANXA7 BSG CD47 CD5L CD81 CD9 CFL1 CLTC EEF1A1 ENO1 F2 FLOT1 GAPDH GDI2 GNAI2 GNB1 GNB2 HLA-A HLA-B HLA-C HSP90AA1 HSP90B1 HSPA8 ITGA2 ITGB1 LGALS3BP MSN PARK7 PGK1 PRDX1 RAP1B RHOA TFRC TUBA1A YWHAB YWHAE YWHAG YWHAQ YWHAZ
